Paper: PMC9666564 (part 1 of 2)
Gene lists read by software from the paper's tables and supplementary files (Rummagene). Names were converted to human gene symbols, whatever the organism studied; row order is not kept.

Column: NIHMS1800033-supplement-Supplementary_Table_2.xlsx-ASQ_total_vs_Mean_EPDS-Associated_gene_name
Caption: of these variables that are observed clinically45,46. Of 160 pathways identified in infants (see **Supplementary Table 2**)
Genes (384): AACS, AASS, ABCC3, ABCG1, ABL2, ACHE, ADAMTS2, ADAP1, ADCK2, ADCK5, ADGRA1, ADGRG1, AGAP3, AMER3, ANAPC10, ANKDD1A, ANO1, APRT, ARAP3, ARFGAP1, ARHGAP39, ARHGEF11, ARL4C, ASB18, ASIC3, ATF5, ATP5MC1, B3GALT1, B4GAT1, BANP, BDH1, BHLHE23, BRD3, BRF1, BRSK1, C12orf42, C7orf25, C7orf33, CACNA1I, CACNB2, CACNG8, CALN1, CAMK2D, CAMK2N2, CBS, CCDC197, CCDC92, CCNG1, CCNI2, CCR6, CCSER1, CD28, CD34, CD55, CDC14A, CEP295NL, CERKL, CFAP70, CNBD1, CNNM1, CNOT6, COL20A1, COL6A2, COL6A3, CPXM2, CRISPLD1, CRTC3, CSF1R, CTDP1, CWF19L2, DAGLA, DCST1, DCTD, DENND11, DISP1, DLD, DLX1, DPP6, DPP7, DRAM1, DRC11L, DSCAML1, DSTYK, DYM, DYNC2H1, EDEM3, EDN2, EEF1AKMT2, EIF4E3, EML2, ENTR1, ERBB4, ERCC2, ESPNL, F3, FAM120B, FAM170A, FAM184A, FAM53A, FBLN5, FBLN7, FBRSL1, FBXL6, FCN1, FGF18, FGF19, FGF8, FHIP1A, FOXI3, FZD1, GABRG2, GAL, GALNT7, GALNT9, GAP43, GBX2, GINS3, GMEB2, GNG8, GP6, GPBAR1, GPC1, GPM6A, GPR155, GPRIN1, GPRIN3, GSE1, GUCY1B1, HADH, HAS1, HELT, HK3, HNRNPAB, HOGA1, HOXB3, HOXD10, HOXD3, HPS6, HS6ST1, HTR4, IFI35, IKZF2, IL17REL, INPP4B, INPP5E, INTS1, INTU, IRF1, ISOC2, ITPRID2, JAKMIP3, JPH3, KBTBD3, KCNA10, KCNH2, KCNK4, KCNK9, KCNQ2, KIF12, KIF1A, KIRREL3, KLHDC4, KLHDC7B, KRTAP12-1, L1TD1, LBR, LCE2D, LCNL1, LENG9, LEPR, LHB, LHX5, LIMS2, LIN28B, LOXHD1, LPAR2, LPGAT1, LRRFIP1, LY6D, LZTS2, MAB21L4, MAP1LC3B2, MBP, MC1R, MC3R, MCCC1, MCF2L, MEI1, METRNL, MFRP, MIA3, MIER1, MIOX, MOB1B, MOK, MPPED1, MRAS, MRFAP1, MRGBP, MTR, MUC4, MYO15B, N4BP3, NANOS1, NAPEPLD, NAV3, NCAPD3, NCOR2, NDST1, NECTIN1, NFATC1, NFKB1, NKX2-5, NLRP11, NOX5, NPS, NR4A1, NRARP, NRCAM, NRXN3, NSMAF, NTMT1, NUDT14, NXF1, ONECUT3, OOEP, OR10G7, OR6C70, ORM2, OTOL1, P2RX2, PACS2, PAOX, PASK, PCNT, PCOLCE2, PCSK6, PCSK7, PCSK9, PDE4DIP, PDGFB, PDLIM5, PEAR1, PFN3, PGAM5, PIWIL1, PLAAT5, PLEKHG3, PLXNB2, PPP2R2D, PRDM1, PRDM13, PRKAR1A, PRSS38, PSMC5, PTGS2, PWWP2B, RAB15, RABGAP1L, RASA3, RASA4B, RASGEF1C, RASIP1, RBFA, REPIN1, RFLNA, RGS7, RNF166, RNF7, ROBO3, RPL28, RPL38, RPL39L, RSPH1, RUFY1, RXFP1, RYK, SALL3, SCAF1, SCLY, SDF2L1, SENP5, SEPTIN9, SERINC5, SHISA8, SIK1, SIM1, SKA1, SLC13A2, SLC13A3, SLC17A7, SLC22A11, SLC25A4, SLC2A2, SLC2A4RG, SLC37A1, SLC45A4, SLITRK1, SMPDL3A, SNED1, SNRNP35, SNX9, SPATA19, SPATS2L, SPEG, SPG7, SPINDOC, SRI, SRRM3, SSH2, ST13, ST3GAL2, STK24, STK25, STMN3, SYT3, SYT5, TAB1, TANK, TCFL5, TDRD3, TECTB, TEF, TERF2, TEX44, THAP11, THYN1, TIGD3, TLE3, TLR10, TLR5, TM2D3, TMC6, TMEM132D, TMEM181, TMEM81, TNS1, TRAPPC9, TRIM2, TRIM46, TRIM47, TRPM2, TSKU, TSNARE1, TTYH1, TUBB3, TWIST2, TXNL4A, U2AF1, UBAC1, UCHL5, UFSP1, UNC5A, USP29, UTS2R, VAV2, VIPR2, VMA22, VN1R5, VPS11, VPS35, WDR27, WWOX, XIRP2, YWHAZ, ZBED4, ZBTB2, ZBTB32, ZNF236, ZNF250, ZNF324, ZNF420, ZNF43, ZNF467, ZNF496, ZNF511, ZNF518A, ZNF606, ZNF618, ZNF678, ZNF695, ZNF778, ZNF814, ZNF843

Column: NIHMS1800033-supplement-Supplementary_Table_2.xlsx-CTQ_total_vs_ASQ_total-Associated_gene_name
Caption: of these variables that are observed clinically45,46. Of 160 pathways identified in infants (see **Supplementary Table 2**)
Genes (445): ABLIM1, ACHE, ACR, ACSF2, ACSF3, ACTR3C, ADAM12, ADAMTS2, ADCK5, ADGRD1, ADSS1, AGAP1, AGAP3, AGK, ANAPC10, ANKDD1A, ANKRD60, ANKZF1, ANO1, APBB2, APOE, AQP12A, ARF1, ARFGAP1, ARHGAP22, ARHGAP39, ARHGDIA, ARHGEF1, ARSJ, ASB1, ASB7, ASCL1, ATP11A, ATP6V1F, ATP6V1H, ATPAF2, B3GAT1, BAIAP2, BBS4, BCAN, BCL9L, BLZF1, BRSK1, BSX, C16orf95, C1R, C1orf198, C7orf33, C8orf76, CABP1, CACNA1I, CALY, CAMSAP1, CAPN2, CATSPERQ, CBLN4, CBS, CCDC197, CCDC8, CCDC92, CCNI2, CCNK, CDCA4, CDH3, CDH4, CDH8, CELF3, CELSR1, CHMP2A, CHPF2, CLASP2, CLK1, CLMP, CNPY1, CNTN2, CNTRL, COL18A1, COL6A2, COLGALT2, CPN2, CPT1A, CPXM2, CRABP2, CRELD2, CRTC3, CRYBA2, CUL3, CYBC1, CYTH3, DACT2, DBNDD1, DCN, DCUN1D1, DDAH1, DDN, DEFB131A, DLG2, DLK1, DNAH14, DNAJB6, DPF1, DPF2, DPM2, DPP6, DRAM1, DRC8, DRD1, DTX1, DYNC2I1, EDN2, ELMOD2, ENDOV, ENGASE, ESPNL, ESRRG, EXOC8, F7, FABP6, FAM13B, FAM170A, FAM184A, FANCC, FBLN7, FBRSL1, FCHO2, FGF1, FLT4, FNBP1, FOXD4L5, FOXP1, FRG2, FRG2B, FSCN1, G6PC3, GABRG2, GAL, GAP43, GARIN3, GATD3, GBX2, GINS3, GLI2, GLT1D1, GMEB2, GNG8, GOLGA3, GP6, GPBAR1, GPC1, GPM6A, GPR26, GPRIN1, GPRIN3, GPX6, HAS1, HAS2, HDAC4, HELT, HGS, HHIPL2, HK3, HMX3, HNRNPD, HOGA1, HOXB8, HSPA4, HTR4, IER5, IKBKE, IL15, IL17C, IL17REL, IL21R, IL24, INPP5A, INTS7, IRF2, ISOC2, ITPRID2, JAKMIP3, KCNA10, KCNB1, KCNJ10, KCNK9, KCTD15, KCTD2, KIF25, KIF26A, KIF7, KIRREL3, KITLG, KLHDC7B, KLKB1, KRT2, L1TD1, L3MBTL3, LAMA5, LAMC1, LARP1, LGALS4, LGR6, LHPP, LHX5, LILRA3, LIN28B, LOXHD1, LPGAT1, LRRC43, LRRC4B, LRRC8C, LRRFIP1, LRRN2, LY96, LZTS2, MAP1LC3B2, MATCAP1, MBP, MC3R, MCF2L, MFGE8, MIER1, MLC1, MOK, MRGBP, MRPL58, MSANTD4, MSTO1, MTERF1, MTFR2, MUC4, MYG1, MYO7A, N4BP3, NAALAD2, NARS2, NAV3, NBPF6, NCAPD3, NCEH1, NCOR2, NDUFC2-KCTD14, NECTIN1, NEDD4, NEMP2, NEUROG2, NFATC1, NFKB1, NID1, NKX2-5, NKX6-2, NLRP11, NME9, NOS3, NPLOC4, NR1D1, NR2C2AP, NR4A1, NR5A1, NRARP, NRCAM, NRXN3, NTF4, NTS, ODF1, ONECUT3, OOEP, OR2T2, OR6C70, OTOP3, PABPN1L, PARP12, PAX3, PBOV1, PCDH10, PCNT, PCOLCE2, PCSK6, PDE10A, PDE6G, PDE8A, PDGFB, PDLIM7, PEG10, PGBD2, PGR, PIGR, PKIA, PLD4, PLD5, PLEKHG3, PLTP, PLXNB2, PNISR, PNPLA8, POFUT2, POM121L2, PPP2R3A, PRDM13, PROP1, PRR12, PRRC1, PSMC1, PTDSS1, PTPRH, PUF60, PVRIG, QRFPR, QTGAL, RABGAP1L, RAMP1, RAN, RASA3, RBM44, RCCD1, RFLNA, RFWD3, RHBDD2, RND2, RNF13, RNF166, RNF213, RORA, RPL28, RPL38, RRAGC, RRP15, RTKN2, RTP5, RXRA, S100B, SALL3, SALL4, SAMTOR, SATB2, SAV1, SBF1, SCLY, SCRT1, SCTR, SDF2L1, SEPTIN9, SERPINC1, SETX, SFSWAP, SHH, SHISA8, SIGLEC12, SIK1, SKA1, SLC15A4, SLC19A3, SLC25A4, SLC26A9, SLC27A4, SLC29A4, SLC2A6, SLC35F3, SLC4A2, SLC9D1, SLITRK1, SLURP1, SMIM5, SOX1, SPATA19, SPEG, SPG7, SPHK2, SPINT1, SRL, SRRM3, STK32C, STMN3, STUM, STX11, SYT2, TBC1D1, TBC1D16, TCERG1, TDRD6, TECTB, TEF, TENM4, TEX44, TFAP2C, TFB2M, TFDP2, THBS1, TIGD3, TLL1, TLL2, TM4SF20, TM4SF4, TMCC3, TMEM121, TMEM147, TMEM151A, TMEM192, TMT1B, TNNI3, TOR3A, TP53TG3D, TRAF3, TRIM47, TRIM49C, TRMU, TRPA1, TRPM2, TRPM4, TRPV6, TSKU, TSN, TSSK6, TTPA, TXNDC5, UBAC1, UBASH3B, UCHL5, UNC80, UNC93B1, UPK3B, VAV2, VMA22, VPS11, VPS8, WDR27, WDR45B, WWOX, XKR4, YBEY, YTHDF3, ZC3H18, ZFHX3, ZFPM1, ZNF101, ZNF250, ZNF302, ZNF331, ZNF469, ZNF525, ZNF532, ZNF575, ZNF724, ZNF778, ZNF862, ZNF90

Column: NIHMS1800033-supplement-Supplementary_Table_2.xlsx-CTQ_total_vs_Mean_EPDS-Associated_gene_name
Caption: of these variables that are observed clinically45,46. Of 160 pathways identified in infants (see **Supplementary Table 2**)
Genes (1490): AACS, AADAC, AADAT, AAMDC, AANAT, AASDH, ABCA12, ABCA8, ABCB10, ABCC3, ABCD3, ABCG2, ABHD12, ABHD2, ABLIM1, ABO, ABRA, ABT1, ABTB1, ACACB, ACKR3, ACR, ACSF3, ACSL1, ACSL3, ACTG1, ACTL7B, ACTR3B, ACVR1B, ADAM8, ADAMTS17, ADAMTS2, ADAP1, ADAR, ADCK1, ADCK5, ADCY5, ADGRB1, ADGRB2, ADGRG1, ADGRG7, ADGRL4, ADPGK, ADPRS, ADRB2, ADRB3, ADRM1, ADSS1, AGA, AGAP1, AGAP3, AGAP6, AGBL3, AGBL4, AGL, AGPAT3, AGPAT4, AHNAK2, AIRE, AJM1, AKAP1, AKAP12, AKNA, ALDH3B2, ALKBH2, AMD1, ANAPC10, ANAPC7, ANKDD1A, ANKMY1, ANKRD13B, ANKRD66, ANO1, ANO7, ANXA5, AOC1, AP3B2, AP3S2, AP5B1, APBB3, APOBEC1, APOBEC4, APOC1, APOD, APRT, ARAP1, ARC, ARF1, ARFIP1, ARHGAP20, ARHGAP39, ARHGAP8, ARHGEF17, ARHGEF5, ARID1A, ARIH1, ARL2BP, ARL6, ARMC9, ARPC5L, ARRDC4, ASH1L, ASIC4, ASPDH, ASPG, ASS1, ATF4, ATG4B, ATIC, ATP11A, ATP11B, ATP2C2, ATP4B, AURKC, B3GAT1, B3GNT3, B3GNT5, B4GALNT2, B4GALT2, B9D2, BACE1, BAG3, BAHCC1, BAK1, BANF1, BANP, BARHL1, BARHL2, BATF3, BAX, BBS10, BBS7, BCAS4, BCL11B, BDH1, BEND5, BET1, BFSP2, BHLHA15, BIN1, BLVRA, BMP8B, BNIP3, BOD1L2, BPTF, BRD1, BRSK1, BTAF1, BTLA, C11orf65, C11orf87, C14orf180, C18orf54, C19orf33, C19orf47, C19orf84, C1QTNF1, C1orf116, C2CD2L, C2CD4D, C2orf80, C4orf46, C7orf33, C8orf82, C9orf40, CACNA1I, CACNG4, CACNG5, CACNG7, CACNG8, CALB2, CALHM2, CALM1, CALY, CAMKK2, CAPN9, CAPNS2, CAPZA1, CARD8, CASKIN2, CASP5, CASP6, CBFA2T3, CBLN1, CBS, CBX2, CBX6, CBX7, CBX8, CBY3, CCDC183, CCDC200, CCDC43, CCDC57, CCDC60, CCDC68, CCDC88C, CCDC90B, CCDC92, CCL26, CCNB1, CCNG1, CCNI2, CCNT2, CCNY, CCR6, CCSER1, CD22, CD3E, CD40, CD79B, CD82, CD8A, CD9, CDC25C, CDC42, CDC42BPB, CDC42EP5, CDH13, CDH4, CDH6, CDH9, CDK14, CDK2AP1, CDK5R1, CDK5RAP2, CDS1, CDYL2, CEACAM19, CEACAM20, CEBPB, CEBPG, CELSR1, CEP131, CEP170B, CEP295NL, CES3, CFAP298, CFAP410, CFAP46, CFAP73, CFL1, CHAC2, CHEK1, CHGA, CHI3L2, CHMP6, CHRAC1, CHRM2, CHRNA4, CHRNA5, CHST15, CHST2, CHURC1-FNTB, CIMAP1B, CKAP4, CLASRP, CLCN3, CLDN14, CLDN18, CLDN19, CLIP3, CLK4, CLMN, CLOCK, CLTB, CMYA5, CNIH4, CNKSR1, CNOT8, CNTD1, CNTN2, COL11A1, COL20A1, COL22A1, COL4A1, COL4A4, COL5A1, COL6A1, COL6A2, COL9A3, COMMD5, COPS8, COPS9, COQ8A, COX20, COX4I2, COX6B1, COXFA4, CP, CPLX2, CPN2, CPQ, CPT1A, CPXM2, CRACD, CRB1, CRB2, CRTC3, CRYAA, CRYGA, CSF3R, CSGALNACT1, CSHL1, CSMD3, CSNK1E, CSNK1G2, CSNK1G3, CTBP2, CTDP1, CTSE, CTSO, CTTNBP2NL, CUEDC1, CUL1, CUX2, CWF19L2, CWH43, CXXC5, CYB561A3, CYBA, CYP2B6, CYP2F1, CYREN, CYTH1, CYTH2, DAB2IP, DAOA, DAZAP1, DCC, DCLK2, DCSTAMP, DCTD, DCUN1D2, DCXR, DDX51, DEGS2, DENND11, DENND2A, DENND3, DEPDC1, DESI2, DET1, DFFA, DGKG, DHCR24, DHFR, DHFR2, DIDO1, DIO3, DIPK2A, DISP3, DIXDC1, DLG1, DLL4, DMPK, DNAH9, DNAI2, DNAJA2, DNAJB13, DNAJB6, DNAJC13, DNAJC21, DOCK1, DPF1, DPP4, DPP6, DSCAML1, DST, DTYMK, DYNC1H1, DYNC2I1, DYNC2I2, E2F7, EBF4, ECHDC2, EDARADD, EDN2, EDRF1, EEF1AKMT2, EEF2K, EFCAB10, EFCAB9, EFNA3, EFNB2, EFR3A, EGFL7, EHD2, EHMT1, EIF4A2, EIF4E3, EIF4EBP1, ELF3, ELK3, ELOVL6, EMX2, ENDOV, ENG, ENGASE, ENPP6, ENPP7, ENTREP3, EP400, EPB41L4A, EPC2, EPHA2, EPHB1, EPN1, EPO, EPPK1, EPS8L1, ERCC1, ERCC4, ESPNL, ETHE1, EXOC2, EYA1, EYA4, EZH1, F11, FAF2, FAM120B, FAM131B, FAM135B, FAM170A, FAM174B, FAM184A, FAM241A, FAM53B, FAM89A, FANCC, FASN, FAT3, FBF1, FBLN5, FBLN7, FBXL19, FBXO38, FBXW2, FBXW5, FCGR2A, FCGR3B, FDXR, FEM1B, FGB, FGF12, FGF14, FGF18, FGF3, FGFR2, FGFR4, FGG, FHIP2A, FHOD1, FIBCD1, FIBP, FIP1L1, FLT4, FMN1, FMNL1, FMO1, FMOD, FN3KRP, FNBP1L, FOXH1, FOXJ1, FOXK2, FOXL1, FOXN4, FRAS1, FRG1, FRMD1, FSTL1, FYRD1, FZD5, FZD6, GABRG2, GADD45B, GAL, GAL3ST1, GALNT2, GALNT7, GALNT9, GAP43, GAPVD1, GARIN5A, GAS6, GATD3, GBX1, GBX2, GCNT1, GDF9, GET1, GET4, GFRA2, GGA2, GGA3, GIGYF1, GINS2, GINS3, GJA1, GJD3, GLB1L2, GLI2, GLRX3, GLT1D1, GMEB2, GMIP, GNB2, GNG4, GNGT2, GOPC, GORASP2, GP6, GPATCH2, GPATCH8, GPBAR1, GPC1, GPM6A, GPR107, GPR132, GPR160, GPR20, GPR31, GPR35, GPR55, GPR68, GPR83, GPRIN1, GRAMD1A, GRIK2, GRIN2C, GRIN3A, GRINA, GRK2, GRK5, GRWD1, GSC, GSE1, GSN, GSTM1, GTF2IRD2B, GULP1, GYPC, H1-8, H2AC25, H4C11, HAND2, HAS1, HBS1L, HCN4, HDAC4, HECTD1, HECW1, HEG1, HELT, HELZ2, HERC3, HES1, HEXIM2, HGH1, HHAT, HID1, HIKESHI, HILPDA, HINT1, HIP1R, HIPK4, HIVEP2, HIVEP3, HK3, HLF, HMSD, HNF1B, HNRNPD, HOGA1, HOPX, HPCA, HRH2, HRK, HSBP1L1, HSF1, HSPB1, HSPBP1, HTR4, HTR5A, HYI, ID3, IDH2, IFNL2, IFT54, IFT70A, IGFBP7, IGSF10, IGSF11, IGSF9, IL17C, IL17REL, IL1RN, ING5, INHBB, INPP5A, INPPL1, INSIG1, INTU, IQANK1, IQCK, IRF2BP1, IRF3, IRF5, IRF8, IRS2, ISG20, ISOC2, ITGA9, ITPRID2, ITPRIP, JAKMIP3, JAM3, JMJD4, JPH3, KBTBD8, KCNA10, KCNAB1, KCNB1, KCNG2, KCNH1, KCNH2, KCNH4, KCNK5, KCNK9, KCNMB2, KCNMB3, KCNN1, KCNQ3, KCNS2, KCNT1, KCNV1, KCTD10, KCTD15, KDELR3, KDM4B, KDSR, KHDC1, KIAA0040, KIF13A, KIF1A, KIF26A, KIF26B, KIF4B, KIF5C, KIRREL1, KLHDC4, KLHDC7B, KLHL30, KLK13, KLK5, KLK6, KLK7, KMT2C, KMT2E, KMT5B, KNDC1, KPNA5, KPNB1, KRTAP4-11, KRTAP5-10, KRTAP5-7, KYNU, L1TD1, LAMA2, LAMB1, LAMB4, LANCL2, LBR, LCN8, LCP2, LDLRAD4, LEMD2, LENG8, LENG9, LETM2, LGALS4, LHX3, LHX5, LILRA2, LILRB2, LILRB3, LIN28B, LIPH, LMAN1, LMBRD1, LMLN, LOXHD1, LPGAT1, LRCOL1, LRFN1, LRFN4, LRFN5, LRP2, LRRC27, LRRC34, LRRC38, LRRC42, LRRC4B, LRRC66, LRRFIP1, LRRK1, LSM14A, LTBP3, LTO1, LTV1, LY6H, LY96, LYSMD4, LZTS2, MAB21L4, MAD2L1, MAF, MAGEF1, MAGI1, MAMDC4, MAML1, MAN1A2, MAP1LC3A, MAP1LC3B, MAP1LC3B2, MAP1LC3C, MAP2K5, MAPK11, MAPK8IP2, MAPKAP1, MARCHF4, MAT2B, MBTPS1, MC3R, MCC, MCF2L, MDH2, MDM4, ME2, MEAK7, MED29, MEIS2, MEPE, MESP1, MESP2, METAP2, METRNL, MEX3A, MGAT1, MGAT3, MGAT4B, MGAT4C, MGAT5B, MGMT, MGST1, MGST2, MIA3, MIER1, MITF, MKLN1, MKRN2, MLEC, MLPH, MMD, MME, MMP7, MN1, MOB3A, MOK, MON2, MOV10, MRGBP, MROH1, MROH5, MRPL19, MRPS11, MRPS14, MRPS21, MRTFB, MSL1, MSX2, MTG1, MTMR4, MTNR1A, MTR, MTX1, MUC1, MUC4, MVP, MYADM, MYBPC1, MYBPH, MYH14, MYMK, MYO18B, MYO5B, MYO7A, MYOF, MYOZ3, MYT1, N4BP1, N4BP3, NAALADL2, NARS2, NAV3, NBPF15, NBPF3, NBPF6, NCALD, NCAN, NCAPD3, NCOA3, NCOA4, NCOR2, NDNF, NDOR1, NDRG4, NDUFAF8, NECTIN1, NEDD4L, NEO1, NEU4, NFAM1, NFASC, NFE2L3, NFKB1, NFXL1, NIBAN2, NID1, NIFK, NIT2, NKAIN1, NLRP5, NLRP7, NMB, NMU, NMUR1, NMUR2, NOBOX, NOC4L, NOCT, NOL11, NOP16, NOS1, NOSIP, NOTUM, NPAS1, NPB, NPBWR2, NPIPB11, NPPC, NPTN, NPTX1, NPTX2, NPY1R, NPY5R, NR1D1, NR3C2, NR4A1, NR5A2, NRARP, NRCAM, NRG3, NRN1L, NRTN, NRXN3, NSD1, NSMF, NT5C, NT5C2, NTM, NTNG2, NTSR1, NUAK1, NUDT14, NUDT18, NUP42, NXPE4, NXPH1, NXPH2, NXPH4, OASL, OAZ2, OBP2A, OBSL1, OC90, ODAD1, ODR4, ONECUT3, OOEP, OPCML, OPLAH, OPN3, OR13G1, OR14C36, OR1K1, OR2G6, OR2V2, OR6C70, OR6C74, OR8B3, OSCAR, OTOA, OTOS, OXR1, P2RX2, PACS2, PAPOLA, PAPSS2, PARD6G, PARP12, PARP16, PARS2, PARVB, PASK, PAWR, PAX2, PAX3, PAX7, PCBP3, PCDHA12, PCDHA2, PCDHA9, PCNT, PCOLCE2, PCSK6, PDAP1, PDCD5, PDE4B, PDE7B, PDE9A, PDGFB, PDGFC, PDK1, PDK4, PDLIM3, PDXK, PEX14, PEX2, PFKFB3, PFKP, PGAM5, PGM1, PGRMC2, PHACTR2, PHB1, PHOSPHO1, PHYHIP, PHYKPL, PID1, PILRA, PKIB, PKP1, PLAG1, PLD4, PLEC, PLEKHG3, PLEKHM3, PLN, PLXNB2, PNRC2, PODXL, POFUT2, POGK, POGLUT3, POLG2, POLQ, POLR3A, POLR3GL, PPDPFL, PPFIA1, PPIF, PPP1R14D, PPP2R2B, PPP3R2, PPP6R3, PRC1, PRCD, PRDM1, PRDM10, PRDM15, PRDX6, PREX1, PRG4, PRKAG2, PRKAR1A, PRKG2, PRLH, PRLHR, PRMT2IP, PROP1, PRR23E, PRR29, PRR7, PRSS38, PSCA, PSD, PSMA7, PSMB2, PTK2, PTK6, PTP4A3, PTPA, PTPN2, PTPRF, PTPRN2, PUF60, PVRIG, QKI, QSOX1, QSOX2, QTGAL, RAB11FIP2, RAB11FIP4, RAB1B, RAB27B, RAB38, RAB3B, RAB3GAP2, RAF1, RAI14, RALGPS2, RAMP1, RANBP2, RAP1GDS1, RAP2A, RAP2B, RAPGEF4, RAPGEFL1, RASA3, RASA4, RASAL2, RASGEF1C, RASL11B, RASSF5, RBBP6, RBFOX3, RBM25, RBM34, RCC1, RECQL4, RELB, RELCH, RETN, RFLNA, RFTN1, RFX4, RGL1, RGMA, RGPD3, RGPD6, RGS14, RHCG, RHOF, RIMBP2, RIMKLB, RIOX2, RIPOR1, RLBP1, RNF14, RNF166, RNF175, RNF213, RNGTT, RNPEPL1, ROBO3, RPE, RPIA, RPL13, RPL28, RPL35, RPL38, RPS6KA2, RPS6KB2, RPTOR, RTN2, RUFY1, RUFY4, RXFP2, RXRA, SALL3, SAMD4B, SARDH, SART1, SATB2, SBF1, SBK1, SBK2, SCAPER, SCARB1, SCARF2, SCGB1A1, SCLT1, SCLY, SCML4, SCN1A, SCRIB, SDC3, SDF2L1, SDHAF3, SDR42E1, SEC14L1, SEC22B, SEC24D, SEC62, SEC63, SELENOO, SELPLG, SEMA3A, SEMA3C, SENP8, SEPTIN9, SERINC5, SERP1, SERPINB8, SERPINE1, SERPINH1, SESN3, SETD1B, SETD6, SETD7, SFPQ, SFSWAP, SFTPB, SH2B1, SH2B3, SH2D6, SH3GL3, SHANK1, SHANK2, SHISA3, SHISA6, SHISA7, SHISA8, SHISAL1, SHKBP1, SHOC2, SHPRH, SIK1, SIK2, SIPA1L2, SIPA1L3, SKA1, SLAMF9, SLC12A5, SLC13A4, SLC16A3, SLC20A2, SLC22A1, SLC22A31, SLC25A33, SLC25A34, SLC25A45, SLC25A47, SLC26A7, SLC27A4, SLC2A4RG, SLC33A1, SLC35F3, SLC36A1, SLC36A4, SLC38A11, SLC38A8, SLC39A11, SLC3A2, SLC41A3, SLC4A2, SLC5A7, SLC5A9, SLC66A1, SLC6A15, SLC7A10, SLC7A5, SLC8A2, SLC9D1, SLCO2A1, SLCO4A1, SLCO5A1, SLIT1, SLITRK1, SLN, SLURP1, SMAD2, SMAD6, SMC2, SMIM23, SMIM8, SMNDC1, SMOC2, SMYD3, SNAI1, SNAPC4, SNORC, SNUPN, SNX19, SORCS1, SORCS3, SPATA33, SPATA4, SPATS2L, SPDYE5, SPG7, SPHK2, SPIB, SPIRE2, SPO11, SPOCK1, SPOCK3, SPPL3, SPRN, SPRY2, SPTBN4, SPZ1, SQSTM1, SRFBP1, SRGAP2, SRPK2, SRRM3, SRSF9, SS18L1, SSB, SSH1, SSTR1, SSTR2, ST14, ST6GALNAC1, ST8SIA5, STAB1, STAC, STEAP3, STK24, STK3, STK32C, STK35, STMN2, STMN3, STXBP1, STXBP6, SULT2B1, SUMO1, SUN1, SUN2, SURF4, SVIL, SYBU, SYCP1, SYDE2, SYNE3, SYNM, SYT14, SYT5, TAC1, TACC2, TAFA5, TAL1, TAS2R3, TBC1D32, TBC1D9, TBR1, TBX10, TBX15, TCEA2, TCERG1, TCF25, TCF3, TCF7L1, TCTN1, TECTB, TEF, TENM4, TENT5A, TESC, TEX19, TEX2, TEX22, TEX264, TEX29, TEX44, TFAP2C, TFF1, TFRC, TGFB2, THBS2, THEM6, TIGD2, TIGD3, TIGIT, TIMM50, TJP2, TKTL2, TLCD4, TLE3, TLK1, TLL1, TLR2, TLR3, TLX3, TM4SF4, TMED3, TMEM120A, TMEM132D, TMEM178B, TMEM181, TMEM185B, TMEM208, TMEM229A, TMEM37, TMEM53, TMEM71, TMPRSS11A, TMPRSS5, TMTC4, TNFRSF6B, TNK2, TNNI1, TNNT1, TNNT2, TNRC6A, TNRC6C, TOB1, TOM1L1, TOMM40, TOR2A, TOR4A, TPBG, TPP2, TRABD, TRABD2B, TRAM1L1, TRAPPC12, TRAPPC9, TRH, TRHR, TRIM17, TRIM2, TRIM28, TRIM29, TRIM33, TRIM47, TRIM6-TRIM34, TRIM68, TRIM74, TRIM8, TRMT61A, TRPC6, TRPC7, TRPM2, TRPS1, TSKU, TSPAN10, TSPAN17, TSPAN3, TSPAN33, TSPO, TSSK6, TTC16, TTC7B, TTLL12, TTLL2, TUBB4B, TUBGCP3, TUBGCP6, TUFT1, TXNRD1, TYRP1, UACA, UBAC1, UBALD2, UBASH3A, UBASH3B, UBE2E1, UBE2F, UBE3C, UBE4A, UBTF, UCHL5, UCK2, UFL1, ULK1, UNC45A, UNC5A, UPK3A, URB2, UROD, USB1, USP17L10, USP28, USP29, USP3, USP38, USP44, USP45, UVRAG, VASH2, VAT1L, VAV2, VDAC1, VEGFA, VIPR2, VMA22, VPS11, VPS28, VXN, WARS2, WDR25, WDR26, WDR4, WDR45B, WDR49, WHAMM, WNT2B, WNT4, WNT7B, WNT9A, WSB2, WWOX, XAB2, XCR1, XPNPEP1, XXYLT1, YEATS2, YWHAZ, ZBED4, ZBTB16, ZBTB2, ZBTB43, ZBTB44, ZC3H11A, ZC3H4, ZDHHC7, ZER1, ZFHX3, ZFP36L1, ZFP41, ZFP42, ZFP64, ZFPM1, ZFPM2, ZFYVE21, ZMAT3, ZNF160, ZNF225, ZNF226, ZNF23, ZNF236, ZNF250, ZNF28, ZNF296, ZNF329, ZNF347, ZNF354B, ZNF354C, ZNF415, ZNF417, ZNF423, ZNF444, ZNF48, ZNF492, ZNF516, ZNF552, ZNF565, ZNF571, ZNF574, ZNF577, ZNF579, ZNF586, ZNF608, ZNF611, ZNF681, ZNF692, ZNF704, ZNF713, ZNF716, ZNF737, ZNF750, ZNF761, ZNF771, ZNF778, ZNF83, ZNF865, ZNF875, ZPLD1, ZRANB3, ZSCAN2, ZSCAN20, ZSCAN22, ZSWIM9, ZZZ3
